Source: Rummagene, which extracts columns of genes from supplementary tables. Genes are given as human symbols even where the study used another organism, and not in the table's order.

Genes (22): ADRB2, AGTR1, CASP3, CHRM2, CYP2C19, CYP2C9, ESR1, F2, F2R, F3, IGF1R, IKBKB, LPAR2, MAPK1, MMP2, MMP9, PLG, PPARA, PPARG, PTGS2, SERPINE1, TNF
Column: ijmm-48-04-05019.nxml--Gene_name
Caption: main nodes; thus, there were a total of 22 main nodes, as listed in **Table III**  Information on potential targets and topological properties of Chuanxinlian against cerebral ischemiaIKBKBF2PLGTNFESR1SERPINE1ADRB2IGF1RCHRM2MMP2CYP2C9F3MMP9F2RMAPK1AGTR1CYP2C19PTGS2PPARGCASP3PPARALPAR2

Paper: PMC8416143
